Paper: PMC12721125 (part 42 of 164)
Source: Rummagene, which extracts columns of genes from supplementary tables. Genes are given as human symbols even where the study used another organism, and not in the table's order.

Column: peerj-13-20467-s006.xlsx-c5_go_v2023_2_Hs_symbols-Unnamed_102
Genes (1455): CLIP3, SOD2, SYK, OPRD1, KIF19, DIMT1, ODAD3, CYSLTR2, ORM2, GCK, MAP3K13, MSH6, DZIP1, SLC7A6OS, PLEKHG5, PTGS2, MST1, GNAI3, SKP1, IAPP, TMSB4X, HAX1, DHFR, MMUT, FER, CREB1, DERL3, CDC73, IKBKB, ITGB4, BOK, CHRM1, ACVR1, WDR82, LTAP1, FLNA, COPS2, HAS2, S100A11, HSD17B12, PRMT5, PDCD10, FGG, MBTPS2, OAZ3, BCAS3, HNRNPK, PYM1, SLC30A1, E2F7, C1QTNF12, SLC6A3, STYXL1, DIRAS2, NBL1, ZDHHC15, DAG1, CHMP1A, SETX, DUSP1, NUP133, CFL1, HIP1R, GRIP2, FOXC2, CHMP5, CTSG, CPAP, FGF13, MDGA1, FOLH1, WNT1, PLN, CX3CL1, WDR12, NAV2, CDIPT, FGF10, NPY5R, ARHGAP4, VPS13B, SLC35D2, DST, ARRB2, TPCN2, FZD7, PDCL3, CA9, MTPN, CEBPB, EDN3, PLPP3, CCNY, CDK10, TLR2, IKBKE, IFIT1, METTL25, NRXN1, ZMPSTE24, SLF2, FASN, CYP7B1, KCNQ3, MT-ND6, TIMM50, CDH3, ARHGAP10, MAVS, PPP1R3F, SCAP, CD38, CCT4, UGGT2, TNFRSF11A, KDR, FCN2, MCM3, RACK1, IL6ST, SLC5A9, CATSPERZ, ARPC5L, EGFR, EYA2, PLA2R1, SYNGR1, INO80, CDYL, MYCL, SMARCD2, RARA, TNIP2, ITGB1, CYP2A6, EHMT2, PPP1R9B, PRDX1, MUS81, SH3RF2, NFATC2, LPIN1, RTN4, SLC26A1, GGA3, VPS11, UQCRFS1, BCL11A, TARDBP, CLN3, FCGR1A, RNMT, NEIL1, CCN1, YBX2, GIT1, NR3C1, SAR1B, WDR43, HEY1, PLCB1, GFAP, DDX49, ZNF207, ATG5, NETO1, MAP6, SORL1, HNRNPA0, GUCY2F, PRKCZ, SLC25A12, SLC15A2, ITGB1BP1, CACNA1G, HIPK2, HOXC13, KCNJ2, COX8C, ZBTB20, GHR, IFNA10, SLC9B2, CLDN4, RNASE2, YWHAQ, TMOD3, TWIST1, ADHFE1, C1orf146, POLA1, PCDHA2, BMP7, RNF135, RAB11FIP5, GPR171, LRIG2, CRISPLD2, BAG6, MYO3A, FBLN5, TEK, NEU4, PPP2R5D, EPHA2, NME9, PTCD2, CAMK1, KCNN1, LEF1, PSEN1, C2CD3, SLC27A5, NCOA2, IFNA1, NPTN, GFER, AUH, FAM162A, BMPR1B, DLD, SH3TC2, EIF2AK3, NPHS1, MIDN, RORA, APOA2, SLC2A1, TLR8, KCNH5, LGALS9, GATA3, LCN2, XRCC5, PAIP2, GPR78, DDOST, CSAG2, ENC1, FGF9, UFM1, ATRAID, DUOX1, CCL2, CATSPERE, NDUFB2, DTNBP1, SLC17A9, PIGK, PLA2G1B, HTR2A, INSRR, SMAD7, COX5A, CACNA1E, SYT8, FANCD2, JSRP1, CCL1, CATSPER4, CPNE6, ARL8B, G6PD, SLC39A4, SLC38A5, TAF8, FGB, KDM5A, DNAH8, CSRP3, CPB2, C15orf62, MAP3K10, FOXD1, RCC2, DLC1, ARG1, KNTC1, MAPK1, WT1, GPX7, DDN, COL1A2, KRT18, MAPK14, FGD6, SFRP1, SMG6, FGA, CNTNAP1, SNAI2, PFN1, KCNIP2, LCP1, C1QTNF5, CBY1, AXIN2, MEGF8, FASLG, PC, IFT38, USP18, BBS2, CYP51A1, FZD6, PSMD14, DDX5, CMTM3, EPM2AIP1, DMAP1, C8B, CDCA2, RINT1, PTP4A3, PRODH, TRAF6, DHX9, CDC42EP5, DAB2, EMD, NDUFA5, CILP, CEP55, OSBPL8, KMT2C, BATF2, TMOD1, COL7A1, EPS8L3, PKD2, CNOT12, CTNNB1, CTSD, MAP1B, DEFA5, TFRC, CLASP2, CFAP47, DCAF13, PRR7, UQCRQ, NAP1L2, DEPTOR, PRKCD, H2AC25, CHRM3, LOC102724428, HEMK2, TRH, ASTL, CR1, CST7, HEPH, RAC2, TAOK2, DUSP26, NDUFA13, SASH3, RB1CC1, CIRBP, HUS1, JMJD4, GNG5B, KCNH1, WNT3A, LIN7A, CBX7, HIF1A, ZFP36L1, SERPINA11, ATAD3B, TTC39B, DNAAF1, ASF1B, KRTAP10-3, CCDC170, CCN2, ROR1, VPS13A, NFIB, NDUFC1, SLIT2, DECR1, NSFL1C, KALRN, CD80, PIAS1, TBX4, CXCR4, P4HA2, ECM1, SFRP4, CPT1A, ARHGAP42, RETREG1, CHRNA2, C9orf72, UCP1, C1orf35, SMARCC1, SHH, PDLIM3, FBXW7, TPH1, PPP1CC, CHMP4B, AURKB, RAMP1, PMAIP1, AIG1, EPHA4, CREBBP, PTN, NDC80, PPIB, RIDA, PMVK, FDXACB1, ATPSCKMT, TWF2, ITCH, SMARCB1, GEMIN4, DNAH5, FGR, SLCO1B3, GCH1, DDX20, CCNL1, TMED4, SERPINB6, DMD, CBLB, SLC25A21, EDN1, ANGPTL4, CRB1, IL3, GDNF, ASAP3, ATAD2B, CASQ1, FZD1, DCXR, JUP, PARP16, KCNK15, HLA-G, DSE, NFATC4, SESN3, NOX1, USP34, IRX3, CCR5, GAL, BRD7, ETFA, MYL9, UQCRHL, CD9, LZTS3, HBQ1, CSF2RB, PARP1, FOXA3, TRA2B, FOXL2, PTCH1, TTL, TRIM27, BUB1, GALNT12, PAWR, SMG5, PLAT, TAF10, LEP, IMPDH1, EPN1, RPL30, HACD2, PRLR, OR1N2, FERMT2, GNAT3, CALCR, IFNA2, PPP2CB, FGFR1, CORO1A, ATP6V1F, CTTN, CHRNB3, YY1, SPR, GNAI2, CYB561D1, TIPRL, ID2, IL10, MAP1LC3B2, GGN, TNR, ETAA1, MIB1, APC, MFN2, RAB5A, DRC4, C1GALT1, CRK, USP47, EEF2, KAT5, TRIB1, IMMP2L, LZTS2, SPTSSA, IL1A, COPG1, BCAT2, TTC8, CD44, NEK10, CLRN2, GALNT13, LYZL6, PLA2G12A, HLA-DOA, FAF1, EDNRA, CRHBP, DCANP1, DHRS2, PDPK1, CNOT1, CD86, CCT3, MSH2, ATCAY, IL11, PLK1, PTPRT, SNAI1, IFT20, TRIM40, RHO, EDN2, CLEC3B, PTPN13, PRPF40A, NUP85, LRRN1, CASP9, CDK14, FCGR3A, RAB34, DISC1, CDK5, CC2D2A, DYRK1B, IGF2BP2, NECAP1, ATP1A2, SPRTN, INHBB, DCLK1, RIMS1, PRDX6, GRSF1, PLEKHM1, P2RY6, FKBP1C, SENP8, SLC12A4, TMEM131L, CD200, CCDC85B, USP45, SLC25A27, COG2, HENMT1, ATP1A1, GPR119, GABRB1, GDPD5, WDR5, BTN2A2, CNTN2, GPR15LG, SURF4, SLC23A3, NPAT, HECTD3, BAIAP2L1, RIOK2, KIF13A, MTSS1, CNNM4, B3GALT5, RAB21, CRELD1, PLIN5, ATP6V1A, VCL, TRMO, GNAT1, CHMP2B, HLA-F, NR4A2, P4HB, LRRC15, OR1D5, RAB7A, CDC42SE1, IFITM1, ARRB1, MAPK3, CAV1, NPC1, ARID1B, EIF4G2, PDGFA, PPM1F, CACNG3, DDX1, MORF4L1, NECAB3, FOXP3, PSMA2, SFRP2, PLCG2, XPNPEP1, CYP11B1, ETV2, PITHD1, MALSU1, RRM2, ELP3, OSTN, SOCS4, SMAD4, SCN10A, KAT2A, PRKD2, ATP6V1G1, TAF4B, SHANK3, SOX11, NUTF2, RAET1E, COX6A2, SV2B, BRAF, SERPINF2, SKA2, ERCC4, CTSS, PIP5K1A, SERPING1, ZNF580, FOXC1, KIFAP3, TNFRSF1B, KLRC4, OR13C5, ERCC2, COA4, DMTN, INAVA, MECP2, LXN, CFD, ELL2, ATP11A, RIPK2, WNK1, MGAT4A, SIX2, CXCL9, SLC1A1, BMP2, CD36, PRRX1, ATP6AP1, RPL14, ATRNL1, AQP6, PYDC2, IGFBP7, MLXIPL, GTPBP4, LIN28A, WNT9B, VTI1A, PON3, MT-ATP8, PLXNA1, PPM1A, PRRT2, GAREM1, BRSK1, RBM22, ATP6V1G3, PAFAH1B1, PRPF38B, OR51E2, ZFP42, KLHL20, USP9X, GRB10, PHIP, CD74, GAS6, F2R, DNM2, LTB, FIS1, PRELID3B, IFT27, SP1, GATA4, FFAR1, HROB, GLUD1, GAA, MTMR9, DUSP6, MCRS1, MYBPC3, ATXN7, CCL11, TADA2B, BCL2L1, PLPP1, FERD3L, MGAT1, SENP3, NMT2, LCLAT1, ZNF516, RIGI, LIF, EDNRB, BST2, GET1, UBE2O, LRP6, DYNC1LI1, MRPS28, E2F6, RSPH9, RPS3, DENND4C, CARD16, TBX3, CDK5R1, VTCN1, UCN, VDAC2, CHMP1B, P3H1, TRPV1, MOSPD2, DNAJC6, DLX1, TNFAIP6, BPY2, FMO2, VPS51, BTRC, RAI1, ATP23, LDB1, SSH1, TMEM161A, NDUFS3, IPO5, CAV3, ZNFX1, PKD2L2, PTPRN2, EIF4E2, P2RX1, ALG8, GHSR, SLC24A3, BRCC3, IL31RA, ARMCX5-GPRASP2, ARID1A, SDC4, MYOCD, MAFK, USP15, HTR2C, GHRH, IP6K1, WHAMM, MTERF4, PTK2, NSD2, DPF3, PPIH, INPP5D, CDC14B, SMURF1, C4A, NIT2, IL33R, CALCOCO1, RXRA, SCN7A, SHROOM2, GUCA1ANB-GUCA1A, KAT2B, GREM1, IGF1R, CEP152, POLD3, KCNA1, BAAT, FBH1, TACR3, PAX8, CDH2, LDHAL6B, APOA4, BCL11B, SPI1, MACROH2A1, RNF144B, CLEC4D, CEBPA, NLRP7, FBXO28, RRP8, TP53, ATG13, MAG, RPL4, TRMT10A, PIK3CA, SLC16A3, ITGA11, CCM2, ZNF639, CFTR, BRCA2, P2RX7, CYP27C1, PDPN, VASH1, TOB2, DRD1, TCAF1, CEBPG, MRE11, CCNJ, SEC22A, DDX21, MYO1C, ARPC1A, NPAS4, ASXL2, CNKSR2, RFWD3, KLF2, PLXNA3, KIF21A, HMGB1, FGF7, PPT1, TAFA4, AXL, MYH13, MLC1, VEGFD, MEF2C, PGLYRP3, EXOC6B, GFM1, FUT6, CNKSR3, CMPK1, TRAF3IP2, KCTD14, FKBP1A, SON, HMGCS2, MSX1, MLPH, ITGB3, USP28, HYAL2, GSK3A, PPP1R16B, KMO, BABAM2, STRC, GOLGA4, PSMD9, PICK1, ATP2B2, CAD, BAD, LRRK2, PPP3CB, APOE, RER1, TRPV4, DYSF, TBC1D9, LRFN3, MGRN1, CBL, VCP, CDKN2C, DNMT3A, SCX, PIH1D1, PPP1CA, OR11H6, GNG13, ATAD5, UBE2K, APOC3, PRKD1, COL14A1, XKR7, LPGAT1, ROBO2, STXBP3, PPP3CC, RECQL5, CEP63, EHD3, PHETA1, STXBP1, GPNMB, KCNJ11, TJP1, KHDC1, LTBP2, ZIC1, HOXA13, CDY2A, JAG2, PARK7, PAIP2B, EFEMP1, DNASE1L1, DVL2, PTPN2, PLA2G4A, CDON, ATP5IF1, PDE12, RASA4B, IFNA4, APOD, CSF1R, HLA-C, RRH, FAR1, CTCFL, KRT71, RNASEH2A, TGFBR1, FBXO7, SIRT6, DPP10, SETDB1, CSK, TERT, BIRC5, GSTO1, LMAN1, CPLX3, CLTA, NEDD1, CDK2, IL2RG, VAMP3, KBTBD13, KLHL21, CNP, S100A14, MRPS7, CXCL17, STRA6, L3MBTL2, CPA3, CHAC1, FZD5, KY, BMP4, NLGN2, RIOK3, SUMO2, CARD14, DISP3, VPS72, SLC4A8, HDAC2, ARHGAP29, LCMT2, SIRT1, CAPRIN1, CDK5RAP2, EPO, TIMM17A, RFC3, SNRNP70, HDAC1, MISP, HPN, NEDD9, CBR4, ADCY4, NSUN5, TINF2, PRSS56, RFFL, WNT5B, OSGEPL1, BICRAL, DIAPH2, ALKBH7, BRSK2, INPPL1, PDZK1, NEUROD1, TGFB1, ATP8B3, STC1, KCNIP1, CDSN, CENPQ, SLC8A2, ARHGAP24, DUS3L, ITGA5, HAAO, LILRB4, EFNB3, HOXD10, TUBA1B, SPN, BRDT, EPX, CCL5, LAMP1, NOD1, NIPBL, CLU, SCN5A, MRPS27, CPLX4, ATF6, SESN2, CCL26, NLGN1, UNG, TNFSF11, TSPAN2, UCP2, ULK1, LPAR4, EMP2, DPRX, RAE1, NADSYN1, FHOD3, ATP5MC3, MRPL2, PTGES, PITX3, HNF4A, CTSC, MDM2, MYL11, MST1R, CASP8, HCFC1, IRF8, FOXO3, NHERF1, IL1RAPL2, TPBG, ALDH6A1, MAPK12, RPA2, GLG1, MB, FOS, DDX42, PLA2G4E, SREBF2, SDHAF2, NAXE, RCOR1, CYP4A11, GPLD1, IHH, SLC23A2, SPHK1, NEK7, EP300, NFRKB, LPL, LAMB2, ENTREP1, CTNNBIP1, MYBL2, ATP11B, RIPOR2, ATP5PD, HLA-B, DHCR7, KIF24, TRPC3, MMP9, CD99L2, ARF3, TNFSF13B, CCIN, EZH2, CD14, ATP5PF, KCNQ4, BRINP1, SSTR2, CARTPT, TP53BP1, NLRP2B, IL19, DACT2, SEMA3D, SOX8, UBE2N, DACT1, LYN, XBP1, LMOD1, MT4, TBC1D14, DNAJB6, ARHGEF26, FUT4, PIK3R1, GPR158, LCE3B, TREX1, TNNT2, NBR1, NRP2, FABP1, NR1H3, SNRPE, SMARCA2, SNAP23, OSBP, PODXL, MMP14, KHSRP, POLDIP3, NFIA, HESX1, CD300A, WWC1, WIPF3, USP8, SI, POU1F1, FGF18, MSX2, LRRC32, CCND2, H4C7, FKBP6, CELF4, IER3, GSTZ1, LAMA5, TLR4, B3GLCT, GRHL2, CROCC, PREX1, PLA2G4C, MID1, SEMA3E, RNF126, IL4, GCDH, H3-3A, GABRD, CTDSP1, ITPKB, CYP4F2, PRKAA1, ST8SIA3, DUSP22, AMDHD2, ZFYVE27, ASL, EEF1A1, HSD3B2, TCF7L2, ALG12, CCNB3, GP1BB, INPP5K, KCNJ15, POM121C, CALCA, PLEKHA4, PPID, SMO, PPARG, ATP1B3, CDC6, DDX3X, CLDN7, RHOA, IQGAP1, MAU2, CSNK1D, MLYCD, PCSK2, RPP38, PBK, CAMLG, BRCA1, NEUROD4, SH2D1A, SLC4A10, FXR2, SUFU, PDX1, NDUFAF2, BCAP31, KNL1, NR1H4, ARMC5, SOSTDC1, N4BP1, HAUS8, CCAR2, GATA1, P2RY8, SLC17A8, CCBE1, BID, ATP5MK, PIK3R2, KCNC4, RIPK3, IL4I1, WWP2, BTG2, CCDC88A, PIP4P1, DCBLD2, B3GALT2, CCL17, DLG4, BCL6, PAM16, GUCA1C, CD1E, EEF2K, CAPN3, SYF2, EVI5, UBE2J2, EIF2B5, CHRNA10, DBNL, ROCK1, PANX2, RGMA, CBLN1, MORN5, PROM1, FBXO42, SLC7A9, ITGA3, MPPE1, PRKCA, POLR3C, CERT1, RAD50, SLC2A10, RGCC, SUZ12, CMTR2, PEX11G, SMARCA5, VPS35, GBF1, POLE3, HAND2, ARL17B, CCDC51, WNT8B, NPHP1, LRP5, SH3BP2, ELMOD3, GBA1, SMAD1, FUZ, NKD2, GUCY2C, OPN3, SSX2IP, CARD9, PMP22, PGR, CACTIN, CTLA4, CTNNA1, SNAP25, ST3GAL1, KLK1, SULT1E1, CDKN1A, CD28, TGFB3, PIK3R5, PPARA, MTOR, SMOX, SUB1, CBX6, HADH, BRIP1, EPHA5, RPL10L, IFNG, UFL1, HNRNPU, PI4K2B, TLL2, NLRP6, DND1, CASP1, CD1D, EIF2AK4, ATP5MC2, RYR3, PLCE1, VPS36, FES, STAT5B, PKIG, IL6, LSM3, PYY, DSG2, ATP8A2, BAK1, TPM4, SULF2, DPEP2, HLA-DPA1, SERPINE1, MYC, SLAMF6, TNF, EPGN, ESPL1, NEK6, BTN3A2, PLTP, FBXO5, FADD, RFXANK, OFD1, BIN1, KANK4, OPRM1, ST8SIA2, HLA-DOB, PCNA, NSDHL, BCL2, DOC2A, DSCAM, SOX9, BDKRB2, FEN1, LIPG, GRIK2, GDI1, PRDX2, OTC, KCNG3, ATP2B4, MTMR4, MAPK13, PLEC, IRGM, MTMR14, KNSTRN, CLIC4, HLA-DRB1, SP9, PEX19, FOXH1, CDH1, FGF8, SLC30A9, PWWP2A, PARP2, SPACA3, MAFA, SPECC1L, CASR, CDH7, RAB3GAP1, CDC25C, REG3A, NCK2, GALNT6, DMRTA2, SPC25, TNFRSF13B, FLOT1, ING3, CEACAM21, RNF207, TAF6, TUBB6, DUSP3, NFAM1, CSNK1G2, MSH4, NRARP, LCA5, BMP10, PISD, EPHX2, DOCK9, TSC1, SGK1, COL28A1, GLO1, FCGRT, HCRT, CST3, ASTN2

Column: peerj-13-20467-s006.xlsx-c5_go_v2023_2_Hs_symbols-Unnamed_103
Genes (1445): MYOCD, GAD1, HSP90AA1, RHAG, ARMH4, DUOX2, FGF9, ATP8B4, GNA11, CDH5, PROCA1, TARM1, MKKS, ALG9, CLCN3, FKBP1A, ARHGAP40, SATB2, CC2D2A, POM121, HSD3B7, KCNH6, TPH2, NECAB2, TPM1, ADIPOQ, YKT6, HYAL1, COA5, POU3F3, TG, HOXC4, NSUN6, BAG2, IL17D, GHRHR, C8G, RPP40, SRF, ATP5F1D, EXOSC3, BAG4, CPQ, EIF4A3, DAB2IP, TACR1, IFIT1B, CALCOCO1, PTDSS1, SOCS5, KCND1, DRD1, PTPRD, PPP1R13L, SKP2, CABP4, PLAUR, DIP2B, BAG6, CDK15, CX3CL1, TMOD4, CHMP3, CDC42, CBS, RPA3, SH3RF1, NRXN1, ERCC8, MAPK15, CDC42SE2, ATP6AP2, CAMK2N1, SNRPF, BCR, GRHL3, USP29, CDK5, PAIP2B, DNPH1, NASP, BIN1, CCL21, SLC25A22, C4B, IRF8, APOC1, USP2, TSHZ3, SSTR3, PRKACA, POF1B, HSPA1A, GPR27, MYF5, MAP1B, SLC22A5, BTRC, LCA5, CHRNA7, USP35, ATAT1, SPTSSB, EHD4, BANK1, POLD4, CACNG4, OR1E1, CRYZL2P-SEC16B, CBARP, CCNL2, IRF7, BRD8, LRFN4, MROH2B, SP100, CLRN1, NDUFA2, GH1, PRR14, EGLN1, FKBP6, HLA-DRA, ECE1, IL12A, GRIPAP1, DDX3X, VPS54, HNRNPA1, LEF1, KLHL17, RAET1G, MAP2, C3, PRKG2, XRCC2, ATXN7L3, UPF1, PKD2, FOXC2, PRKCE, CD151, NEXN, IFT43, PWWP2B, PIK3CA, CDK5RAP2, DLST, H4C8, KHDC1L, MPC2, RMND5A, TAF4, ETFB, LDLR, SCN1A, PRNP, MYCBP2, B3GALT4, PLA2G4B, SLC6A1, TRMT1, RPL41, TNKS, ZC3H4, GBE1, CHEK1, MAG, PGLYRP4, TCAF2, LSM1, GET4, DNAAF1, CST8, CFL2, DDB1, NPHP4, CAPRIN2, ARL2, CSNK1G3, SMURF2, GATA3, CARD11, SLC17A1, MAPKAPK2, SEC22B, PARP6, DHRS2, SLC9A3, GK2, BAIAP2L2, SMARCC1, ATP6V1G2, CEBPB, PLA2G4D, SLFN11, GFRA1, NHERF1, SOX11, CALCR, RNASEK, ATP2B1, EFCAB9, MIB1, EGFR, CBX7, NFKBIZ, GPM6B, PCDHA3, FUT7, B2M, ITPKC, POLD1, SERPINE1, ATP5ME, FKBP4, TIMM17B, INIP, IGFBP1, SLC6A3, ATP5PB, LACRT, CAV2, RPAIN, MBD4, KIF21B, ATP6V1B1, ARHGEF5, WNT9A, FMO4, HLX, CFH, SKA3, GCLC, HECTD4, TRPC4, POU3F2, RAMP2, CEP97, ERCC1, NPC1, IQGAP1, IL7, MDC1, UBR5, ZNF473, FMNL1, CCND1, CASP3, ID3, TREM2, NKX2-5, BCO1, YTHDC1, GLT6D1, EPPK1, FGB, KCTD15, GATA4, CD160, FBXW7, BTBD1, ACVR1B, CTDSP2, P4HB, DMTN, TLR3, NCOA3, CHMP6, S100A7, AMPD3, PLXNA2, ATG12, KCNQ3, GART, PDHA1, PRKN, IFT80, ARHGDIA, FYN, DNAH9, NKX2-1, CRHR2, EVI5L, GPCPD1, RBBP4, DSCC1, NPAS2, GALR2, MAEL, FGF19, STAT6, PRKDC, PDE4B, XRN1, MTMR6, PDCD1LG2, SELENON, VPS35, RBM3, BATF3, SLC8A3, TMED5, MYO3B, ARHGAP44, ATP2B4, CDK9, MAX, WNK4, GATA2, H3-3B, DAPK1, NUMA1, IFI27, TRIP11, TNFRSF17, SNAP25, COL2A1, SERPINB7, DGLUCY, LRRK2, PTAFR, CIB1, CPNE7, INO80B, SAMD1, JAM3, CYP11B2, PBX1, KIRREL1, RARA, FGL2, FBXW11, RAB1A, FCHSD1, PIK3R6, FMR1, SEMA3E, XPNPEP2, HPRT1, LAMB3, SPAST, PRKG1, DEFB114, NUDT2, VANGL2, BPHL, FGFR2, DEFA6, UBE2Q1, DRG1, CHRNA3, ELAVL4, ITPR1, ULK2, CDC7, STRN3, CBFA2T3, BLTP1, CORO1B, PARL, RHEB, CXCR1, SEMA6B, KIF2A, CEP19, CCL18, PPIE, KCNN2, ITFG2, VEGFA, DIXDC1, FZD3, KIF13B, COX5B, MT-ATP6, GCGR, IL1A, PACSIN1, TBX1, IKBKB, GRIK3, LRPAP1, FRZB, RNF41, SH2D1B, OPRK1, NDUFA6, SERPINA12, ATP5F1B, NDUFAF5, GFPT1, SLC9C1, CCM2, FOXJ1, EDN1, MAGED1, MYLK2, STAT3, MTHFD1, NUP88, PCCA, FANK1, OR11H7, LTBP3, RRAS, HEY2, ARPC2, CD6, MYBPH, ARF4, RPL11, CRIPT, SPTLC1, KCNG4, UGP2, NRROS, SNW1, TGFBR3, TIMM8A, ARR3, LNPK, CPT1B, PAXIP1, IST1, ASAP1, GLMN, DNM2, NEIL2, FFAR4, SMG7, C9orf72, PTPN22, IGF2BP3, LRRC17, TTN, UBE3A, CD247, BMPR1A, ECH1, RAB23, IL27RA, SMARCA4, FCRL3, PLXNA4, COBL, CLIC5, CYP8B1, DSG3, DSTN, GCC2, ARPC1B, CTR9, ZW10, EEF2K, PFN2, CEP120, CYP2C18, HBZ, DCDC1, WDR5, CEP89, EEF2, STOML2, SMO, MALRD1, IPO7, BRAT1, FCGR2B, CCL20, AXIN2, SOX14, MAP10, KCNK2, CPNE1, RHOA, H2BW1, CD80, UNK, DDX25, TERT, PEG10, NSFL1C, HUS1B, CEBPA, LPIN2, SDHB, SLC2A1, PRPF39, WDR46, HDC, PLEKHG7, GNAZ, FCHO1, SWSAP1, DEAF1, IKBKG, ID2, PTCH1, RHOG, AJUBA, KCNK16, C2, DLG1, BCL2, DOC2B, CALM1, LSM4, CAMSAP3, NEURL4, CBLC, CRTAM, DNAH6, MAPT, ELMOD2, TBC1D24, B4GALT1, RS1, CHMP2A, MTARC1, KCNQ1, LAMTOR1, TTC36, REG3A, CDY2B, HBEGF, RAD9A, PRKD2, BOD1, ATP1B2, LIN7B, BAK1, HK2, PPP1CB, NDE1, CD2AP, SV2C, C1QTNF12, SPACA9, GPD1L, TP53, CX3CR1, APOA4, LIMK2, EZH2, MMP14, LTBR, PLPP2, ZDHHC2, DKC1, HIPK2, SOX9, RASAL1, OPN4, CDH1, MORF4L2, FGR, GEMIN5, ALG13, PIKFYVE, ZPR1, SLAMF1, HLA-DPB1, CPTP, GHRH, HIF1A, CLU, NDUFB9, ERI1, NCOA5, VPS9D1, FKRP, TAL1, ARHGAP30, HTRA2, KRT72, DMPK, TPT1, FZD7, RPL31, COL8A1, FOXI1, ITPKA, GALNT7, EML1, C10orf90, COX6B1, BCL11A, CDC14A, GCH1, CXCL10, CFI, WNT3A, KCNQ5, CACNA1F, FLOT1, ERRFI1, INSM1, RNF180, GSPT1, SIRT2, MAP2K7, GREM2, RPS3, GPR18, ATP6V1G1, DCBLD2, MREG, SH3RF3, GSKIP, E2F1, CER1, CCDC117, NR4A3, ROM1, ATP11C, EPS8, ITGB3, LONP1, ATAD3A, HOMER1, BUB1B, USP27X, LILRB1, CCNF, XKR8, CDH13, PEX1, SPTBN4, PXDN, ATP5PO, BIRC7, FBXO44, ADCY5, SOX30, CELF3, CNTN1, WNK3, WNT1, CDKN2D, RRM2B, PAK3, PDLIM4, HPGD, IFNA5, SH3BP5, MRPS9, MDM2, SLC34A1, OR8G3, BACE1, DLL1, ATP5PF, APP, TAB1, RPTOR, GNAI2, LMO4, MAD1L1, VTI1B, KLHL22, TBX2, ZC3H3, CNTFR, PJVK, DCAF6, RGN, TSLP, CARD18, TAF6L, CYBA, MSX1, BRD1, ITGB5, ETAA1, TCF7L2, RAD21, PDE9A, DNM1, BPY2B, CDS1, KRAS, CPD, LDHB, WDR3, SLC12A3, F2RL1, DUSP3, PHKA1, PRKD1, CEACAM5, SACK1D, DDX5, GAS6, NR1H2, EPGN, DESI1, HDAC3, CNTNAP2, CCNJL, DIS3, LSS, RHNO1, EVI2B, WNT6, HRC, PSMD10, SOX10, PIWIL2, SLC4A11, ZNF385A, CATSPERG, REG3G, DDX56, EPS15, RNASE3, SLC25A27, TUBA1C, NOTCH1, SCG5, DHFR, DAG1, SHISA7, NPHS1, NOD2, TBC1D9B, ME1, BAD, HNRNPL, EEF1D, ASH1L, C1QTNF3, CCDC85B, MC4R, PPP1R3G, GNG7, THBS4, TH, SLC36A1, AQP7, MZT1, RIPOR2, MEOX2, LPAR6, NDUFC2, BAX, PTGFRN, CADM1, RAN, PLA2G12B, MTMR2, ARG2, HLA-DPA1, FGF1, CCDC178, CBX8, LPGAT1, NECTIN1, SSTR4, CTNNA1, SLC4A2, IFT88, TSC1, FOSB, CYB561D2, AVP, WDR48, HLA-G, RAPSN, CRLS1, ELL3, IL6ST, PARS2, MTTP, SMARCE1, CPS1, FLNA, GFER, SLIT3, DUX4, KNTC1, MEIS1, VTN, PRKAA2, GIT1, HMGB1, NEUROD2, CD2, RIN2, NDFIP1, RIMS2, COL20A1, LGMN, LY96, PA2G4, TRMT10B, CEACAM1, NUPR1, DLD, CELF2, PTK2B, IL33, MPP1, PPP3CA, SLC11A1, CD3E, DNMT3B, ATP6V1H, RAB3GAP2, CXCL13, NR0B1, BMPR1B, DKK3, SHCBP1, PPM1B, DYRK1A, FAAH, PIK3R1, CCN2, PNLIP, BTF3, ATOX1, QKI, SOX1, TRAF5, PEX12, CDK20, LIM2, TAF1, EPHB4, VPS13C, CASP1, PRDM1, TRIM8, PLB1, SLC25A17, KAT2B, PDK2, NCOA2, CCT8L2, DNAJA1, UGT1A1, TAF5, SFRP1, EIF5A, ITGA2, RACK1, TICAM1, TPCN1, RPL15, DAPK3, NES, KCNJ8, PFN4, OXTR, PYCARD, GPX8, EXOC7, PYDC5, IL6, SRC, CALCB, TYROBP, HAP1, DPP6, INHBA, PLOD3, PLEK, XCL1, ZFPM2, MTNR1B, ST8SIA4, OVOL2, APOH, SLC38A6, ZMYND8, TMEFF2, CDKN1B, TNF, RARB, TASOR, JMJD6, TRIM25, ITGAV, MCM4, HTR2B, ATG14, GIPC1, CRY1, PTGES2, DUS3L, MC1R, ATP8B1, LOC102724560, BBS4, CYP4F3, RSAD2, GP5, ECM2, CYP4A22, SMS, MMP19, CAV1, TREM1, YWHAE, KCNJ16, ISL1, KCNA10, GALNT14, SMG6, CNOT6L, IP6K2, LRRN3, KRTAP10-4, SPRR2A, PROX1, DCUN1D3, KIAA1755, STIM1, NIPSNAP2, DYNLL1, NAGLU, TRAF6, WDR93, NBEAL2, EDN3, UQCRQ, SLC30A2, COL19A1, MED1, MRPS30, CD300A, OGT, SLC1A4, F2RL3, MRPL20, ARHGAP25, CHD7, GMDS, FGF2, GATA6, JAK3, HCAR2, RPS3A, HCRTR2, TBC1D32, SYT9, CD81, CDCA3, BSX, IRS1, GSTO1, VIM, RXRB, MTCL1, CNTN5, SFRP4, GNB5, HAAO, GRB14, TGFB2, PAG1, HDAC6, PLIN5, EEFSEC, DLC1, PHETA2, SYT1, SLC25A4, TMEM176A, HOXA7, PDGFRA, BRSK1, PHGDH, FOXF1, SLC12A5, TWF2, CANX, PANX3, PIN1, MTLN, HSF1, DVL1, FABP3, L3MBTL3, SHOC1, SPDL1, FGF13, TMEM102, TAP1, CCR6, PDGFD, POM121L2, PTK7, PLCB1, PSEN1, MGAT4B, LEP, LRP8, SIX4, MEPCE, GLI1, CDK5RAP3, ECD, GSK3A, UMOD, DNMT3A, PRKAA1, BRSK2, STXBP4, METTL25B, TTC8, DDX43, PIH1D2, LEPR, CSF3, GBA2, CSAG3, NAAA, DERL3, SLC27A6, RAB26, VAMP4, MDN1, DPEP1, UHMK1, CD320, SARDH, ATF6B, CLN6, NFIB, PNPLA1, RETREG2, NFKB1, USP46, CNOT2, MYH14, FGA, ZMPSTE24, NSF, TMOD2, NOD1, ZCCHC4, SLC39A5, CCND3, SULT2A1, PLA2G7, IL31RA, PREX1, TGFBR1, TGFB1, CLXN, SMAD3, PML, ZNF692, UBE2S, FKBP1B, IRAK1, AVIL, GLI3, PARP2, TTC21B, VPS52, SNCA, CLTC, CDH8, FRS2, MAP1LC3C, CASP6, MORC3, LDB3, CARTPT, IFNA10, CTSG, ANGPTL8, FERMT2, RILP, CCR7, IREB2, CLEC16A, TBX5, INS, ARID2, EPX, CLEC7A, CD4, MYH6, NCOR1, HSP90AB1, FBXO7, FER, RNASEH2B, TNFSF11, CRB2, PIP4P2, HBA1, VPS18, GABRB2, PLLP, CTLA4, LMOD2, GCNT4, MTDH, CMTM5, NDUFB3, PKD1, PDX1, SLC15A3, NXF1, CHAC2, PHB1, ATP7A, IGF1, PPP3R1, SOS1, CHMP1B, TAOK1, PLK2, SMYD1, PRF1, PPP2CA, DDR1, PRKCD, MAST2, MSN, ATF4, BECN1, ATF3, IMMP2L, RAB6A, CCR1, SMARCA2, C1GALT1C1, KMT2D, ST3GAL2, GAA, CRIP1, TPK1, OLFM4, EZHIP, HLA-DOA, ERN1, GABARAP, MDK, CDCA5, LCE3C, SLC26A1, PPARG, CLGN, WT1, KIT, NFRKB, MTOR, LIG4, COPG2, LOXL3, PPT2, CEBPE, HOXD3, SOST, PCK2, FOXP3, OSTN, ERAS, FZD2, NECAP2, BCL2L10, SHH, SMARCD3, CALR, MUS81, PAFAH1B1, SORL1, MRNIP, GOLGA5, GPX4, POLR3F, VDR, FBXL2, TRAIP, KAT5, BCAR3, EGR3, SLC2A4, MTSS2, KISS1, NLRP3, OSR1, IFNA13, POLR2G, CACNB4, ASMT, GZMA, KLF2, AXIN1, TGFBR2, SFRP2, SPACA4, DUSP7, VIL1, APC2, KLF4, NLGN3, BDH2, MID1IP1, SLC39A7, RYR3, H2AC4, BRME1, DUSP10, HMGCR, ATM, DRD2, GFM2, ENTPD8, KLC3, NDUFA13, COA8, NR2F1, ARID3A, SLCO2B1, NOC2L, SYNGR2, NLGN1, RTN4R, KIF14, ID4, ID1, GPD1, PANK2, EDNRA, RAB8A, C10orf71, GUCY2D, PLCG1, CSMD1, C14orf93, ZC3H12A, ITGA5, RPS7, TCIRG1, KCNH2, MAPK3, NIPBL, BRCA1, PDK1, TAF5L, RAB3A, RMI2, ARID1B, U2AF2, CRKL, CLDN8, ATP2A1, ARRDC3, CD177, FBXW8, NTSR1, BIN3, BMP4, SEC24B, GPRASP3, LRWD1, BRCA2, CFAP54, ALDH7A1, MYLK3, PPARD, MCFD2, E2F7, RTN4, TAOK3, NOX5, LMTK2, AVPR1A, SLC20A1, CCNA2, SH2B2, PPARGC1A, KIFAP3, CCT4, MTM1, FBXO22, PDGFB, PMAIP1, CCL11, COASY, TUBB8, STAP1, PPP3CB, WLS, BCL2L1, MYL6, EDNRB, RIPK2, IFNB1, SGIP1, FFAR2, GABRE, LMBR1L, CRLF2, FEZ1, SCN11A, INPP5K, GNG14, NCK1, MARK1, CD8A, CASQ2, COG3, CPNE9, WNT4, TLR6, GPR52, HTD2, EPHA2, APOE, GBP1, NUDT5, EVPL, DKK1, FOXO1, CACNA1H, FZD5, FLT4, CHRM2, UBE2L3, VCP, CSH1, DNASE1L2, PSMA5, SHFL, PTCRA, ELP4, CLEC4G, IL1B, HSF2BP, ATP5MC3, IL4, SCN8A, OSBPL9, SMARCC2, TADA3, PPP1CA, MYOD1, THOP1, P2RX7, CFP, SLC8A1, TBL1XR1, CTNNB1, MDH1, WAS, CSNK1E, IL33R, ERP29, GPR22, LAMP2, BMP5, UBE2I, MRPS28, PDGFA, TNR, KLRC4-KLRK1, EPRS1, CCT5, NDST1, CDKL5, VIPAS39, ARHGAP35, FOXB1, FSHB, PRKCA, DLX2, SLC26A11, DNAJB2, PIK3CB, LARGE1, BMPR2, CITED1, RBM23, CBLB, AKR1A1, CRK, DCANP1, MYG1, FEZF1, NEXMIF, CNTN2, SOD1, GJA1, PIP5K1B, UGGT1, SLC2A10, MAP3K11, SHLD1, NGFR, TRIM6, SETD2, NCSTN, IMPDH2, CTSH, CD40, NDUFS4, RDX, CDC14C, NRP1, NEO1, PTK2, BRD2, HOMER2, CTSK, CCDC102B, PKDREJ, TLR9, MAPKBP1, NRBP2, CERS3, IL4I1, DSEL, TESC, CALCRL, GALNT13, DERL1, FOXRED2, DMC1, CCN1, CHMP1A, GDF9, CCL13, FAS, CISD1, ALOX12, PTPN11, PIK3C2B, ST8SIA3, CAVIN2, SLC25A13, NUP160, IFNA1, PPP1R10, ATP2B3, RORC, LARP1, LITAF
